Source: Rummagene, which extracts columns of genes from supplementary tables. Genes are given as human symbols even where the study used another organism, and not in the table's order.

Genes (5): APC2 MTF1 DIS3 MGA RAD51B
Column: kline_et_al_table_s1_ioae148.pdf-1-Gene

Paper: PMC11736438
